Source: Rummagene, which extracts columns of genes from supplementary tables. Genes are given as human symbols even where the study used another organism, and not in the table's order.

Genes (6): PRKCG ITPR1 TMEM240 PPP2R2B TBP KCND3
Column: YSCM_44_1956251.nxml--Participant_ID
Caption: individual mean values across ten trials in all four FES conditions, please refer to **Table 3**  Maximum reach in degrees across ten trials for each experimental condition for individual study participantSCA12SCA14SCA15SCA16SCA17SCA18SCA19SCA20SCA21SCA22

Paper: PMC8604512
